Source: Rummagene, which extracts columns of genes from supplementary tables. Genes are given as human symbols even where the study used another organism, and not in the table's order.

Genes (5): TRAP, MMP9, P2RX7, GAPDH, CA2
Column: mmr-25-05-12677.nxml--Gene_name
Caption: reactions were performed in triplicate and the primers used for qPCR are shown in **Table I**  Nucleotide sequences of primers used for reverse transcription-quantitative polymerase chain reactionGAPDHNFATc1TRAPc-fosCAIICKMMP-9P2X7

Paper: PMC8941524
